Source: Rummagene, which extracts columns of genes from supplementary tables. Genes are given as human symbols even where the study used another organism, and not in the table's order.

Genes (1266): A1CF, AADAT, ABCA13, ABCA6, ABCA9, ABCC4, ABHD1, ABHD6, ABL2, ABLIM2, ABTB3, ACADL, ACBD5, ACBD6, ACO2, ACSF3, ACSM3, ACTA1, ADAM12, ADAMTS16, ADAMTSL3, ADCY8, ADD3, ADGRD1, ADGRG2, ADGRG6, ADGRV1, ADH7, ADK, ADNP2, ADORA1, ADRA1A, ADTRP, AFAP1L2, AFDN, AFG2A, AFTPH, AGAP1, AGBL4, AHCYL2, AHRR, AK5, AK7, AKAP13, AKAP6, ALDH1A2, ALDH5A1, ALDH9A1, ALG14, ALK, AMOTL1, AMOTL2, ANAPC10, ANGPT1, ANK2, ANK3, ANKRD6, ANKS1A, ANKS1B, ANO1, ANO10, ANO3, ANTXR2, ANXA11, AOPEP, APBB2, APCDD1, APLP2, APP, ARHGAP10, ARHGAP15, ARHGAP42, ARHGAP44, ARHGAP5, ARHGEF28, ARHGEF6, ARHGEF7, ARID5B, ARK2N, ARL15, ARMC3, ARMH4, ARSJ, ASAP1, ASCC3, ASPH, ASPSCR1, ASTN1, ATF6, ATG4C, ATG7, ATG9B, ATOH8, ATP11A, ATP1A4, ATP6V0A4, ATP8A1, ATP8A2, ATP9B, ATRNL1, ATXN1, AUTS2, BABAM2, BACH2, BAZ2B, BBOX1, BBX, BCAS1, BCAT1, BCL10, BCO2, BDP1, BET1, BFSP1, BHLHE40, BICRA, BIN1, BIRC6, BLTP3B, BMPER, BNC2, BNIP3, BORCS5, BPHL, BRIP1, BRMS1L, BTBD1, BTBD8, BTBD9, BTRC, BZW2, C13orf42, C1QTNF7, C1orf87, C2orf76, C2orf92, C6, CA12, CABCOCO1, CABLES1, CACHD1, CACNA1B, CACNA1C, CACNA2D1, CACNA2D3, CACNB4, CADM1, CADPS2, CALCRL, CALD1, CAMK1D, CAMK4, CAMKK1, CAMKMT, CAMTA1, CAP2, CAPZB, CASK, CASP7, CBX3, CBX5, CCBE1, CCDC102B, CCDC171, CCDC175, CCDC198, CCDC6, CCDC80, CCDC83, CCDC85B, CCDC88C, CCDC91, CCNJL, CCNY, CCT7, CD109, CD1D, CD36, CDC123, CDCA4, CDCA7L, CDH10, CDH11, CDH13, CDH19, CDH2, CDH6, CDH8, CDK12, CDK14, CDK15, CDK6, CDKAL1, CDKL5, CDON, CECR2, CELF5, CENPE, CEP120, CEP57, CEP85L, CER1, CFAP20DC, CFAP251, CFAP97, CFDP1, CGNL1, CHAMP1, CHAT, CHCHD3, CHD6, CHD7, CHD9, CHN2, CIT, CLDN14, CLIP1, CLPB, CLYBL, CMSS1, CMTM7, CMTR2, CNBD1, CNGB1, CNGB3, CNST, CNTN1, CNTN4, CNTN5, CNTN6, CNTNAP2, COBLL1, COG6, COL13A1, COL17A1, COL21A1, COL25A1, COL5A2, COL8A1, COL9A1, COLEC12, COPS6, COXFA4, CPA2, CPA6, CPED1, CPNE4, CPQ, CRACR2A, CREB5, CRTC3, CRYBG3, CSMD1, CSMD3, CSRNP3, CSTF3, CTNNA1, CTNNA3, CTNNBL1, CTPS2, CTSC, CUBN, CUL1, CUX1, CUX2, CWC27, DAB1, DAB2IP, DACH1, DARS1, DBH, DCAF6, DCC, DCDC2, DCLK1, DCLK2, DCP1B, DCTD, DDAH1, DDX10, DDX3X, DENND1A, DENND5B, DGKB, DGKI, DGKK, DGLUCY, DHRS3, DHX15, DIAPH2, DIAPH3, DIP2C, DIXDC1, DKK2, DLC1, DLG2, DLGAP1, DLX4, DMD, DNAAF5, DNAH11, DNAH14, DNAI3, DNAJC18, DNAJC25, DNAJC25-GNG10, DNM3, DNMT3A, DNMT3B, DOCK1, DOCK2, DOCK8, DOCK9, DOK5, DPH6, DPYD, DRAM1, DRD3, DROSHA, DSE, DST, DTNA, DTNB, DTNBP1, DYM, DYNC1I1, DYNC1I2, EBF1, EBF2, EDNRB, EFCAB14, EFCAB5, EFCAB6, EFEMP1, EFHB, EFHC2, EFNA5, EFR3B, EHBP1, ELK4, ELMO1, ELOVL5, ELP3, EMC2, EML4, ENOX1, EPB41, EPB41L2, EPHA3, EPHA4, EPHA5, EPM2A, EPS8, ERBB4, ERC1, ERC2, ERI1, ERI2, ERLIN1, ESRP1, ESRRB, ETS1, ETV1, ETV5, EVPL, EXD2, EXOC1, EXOC4, EXOC5, EXOC6, EXOC6B, EXT1, EYS, F13A1, F2RL2, F9, FAF1, FAM107B, FAM120A, FAM133B, FAM13C, FAM168A, FAM184A, FAM20C, FAM222B, FAM3C, FARS2, FAT3, FBLN7, FBXL13, FBXL14, FBXO16, FER, FER1L6, FEZ2, FFAR3, FGD6, FGF1, FGF12, FGF14, FGF19, FIBP, FILIP1L, FJX1, FLRT2, FMN1, FMO3, FN1, FNDC3B, FNDC7, FOCAD, FOXK1, FOXO3, FOXP1, FOXP2, FREM1, FREM2, FRMD4A, FRRS1, FRYL, FSHR, FSTL1, FSTL5, FTO, FYN, GAB1, GAB2, GABRA2, GABRB1, GABRR3, GADL1, GALK2, GALNT10, GALNT14, GALNT2, GALNT7, GALNTL6, GAP43, GAREM1, GARIN4, GAS2L3, GATA3, GCH1, GCN1, GDNF, GFRA1, GJC1, GK, GLG1, GLIS1, GLIS3, GLP1R, GLUD1, GMDS, GMPR, GNA14, GNAI1, GNAQ, GPC6, GPR155, GPR176, GRAMD2B, GRID2, GRIK1, GRIK2, GRIK4, GRIP1, GRM8, GRP, GSE1, GSG1L, GSR, GTF3A, GUCY1A2, GULP1, H6PD, HABP2, HABP4, HCN1, HDAC9, HECW2, HELB, HERC1, HES1, HHAT, HK1, HLCS, HMCN1, HMCN2, HMGA2, HNRNPA2B1, HNRNPK, HOXC4, HOXC5, HOXD1, HS3ST4, HSF2BP, HSPA12A, HSPA4L, HTR3D, HTT, HUWE1, HYDIN, ICA1, IFI16, IFT56, IGF2BP3, IGFBP7, IL17B, IL17RD, IL1RAP, IL1RAPL1, IL33, ILDR2, IMMP2L, INO80D, INPP4B, INPP5A, INPP5F, INSM1, INSYN2B, INTS7, IQCJ-SCHIP1, IQCK, IQGAP2, IRAG1, IRS1, ITGA8, ITGA9, ITGB2, ITGB6, ITGBL1, ITIH5, ITPR2, ITSN1, IWS1, JAK1, JAKMIP1, JAKMIP2, JARID2, JAZF1, JCAD, KALRN, KANK4, KAT2B, KAT6B, KATNAL1, KATNAL2, KATNB1, KAZALD1, KAZN, KBTBD11, KCNAB1, KCNB2, KCNIP4, KCNMA1, KCNQ3, KCNQ5, KCNT2, KCTD10, KCTD3, KDM2B, KDM4B, KDM4C, KDM7A, KIAA1217, KIF11, KIF21B, KIF5B, KIF6, KIFAP3, KIT, KL, KLF12, KLHL12, KLHL32, KLHL42, KLHL5, KPNA5, KY, LAMA4, LAMC1, LANCL1, LAPTM4A, LATS2, LDB2, LDLRAD4, LEKR1, LEMD1, LEPROTL1, LGR5, LGR6, LHFPL6, LIMA1, LIMCH1, LIMS1, LIN52, LIN7A, LINGO2, LIPC, LMCD1, LMO7, LMX1B, LPAR1, LPIN1, LPIN2, LPP, LRBA, LRCH1, LRCH3, LRFN2, LRFN5, LRMDA, LRP1B, LRP2BP, LRP5, LRP8, LRRC1, LRRC10B, LRRC4C, LRRC7, LRRC75A, LRRC8A, LRRC8B, LRRC8C, LRRC8D, LRRFIP2, LSAMP, LSM14B, LSM6, LY6E, LY75, LY75-CD302, LYPD1, LYPD6, LYRM4, LYSMD3, MACF1, MACROD2, MAD1L1, MAGI1, MAGI2, MAGI3, MALRD1, MAML2, MAMLD1, MAP2, MAP3K20, MAP3K5, MAP3K7CL, MAP4K3, MAP4K4, MAPK1, MAPKAP1, MARCHF1, MARCHF6, MARVELD3, MB21D2, MBNL2, MCTP1, MCU, MCUR1, MDFIC, MDM4, ME1, MECOM, MED27, MEGF10, MEGF11, MEIS1, MEOX2, METAP1D, MFHAS1, MFSD6, MGAT4C, MGMT, MGST1, MICU1, MID1, MKLN1, MLIP, MLLT3, MMP16, MON2, MORC2, MOXD1, MRPL3, MRTFA, MS4A8, MSI2, MSRB3, MTHFD1L, MTMR3, MTNR1B, MTOR, MTUS2, MUC7, MYBPC1, MYL10, MYLK, MYLK4, MYO10, MYO16, MYO1B, MYO1D, MYO3B, MYOCD, MYRFL, MYRIP, MYT1L, NAALADL2, NACC2, NALCN, NALF1, NBAS, NBEA, NBPF20, NBPF9, NCALD, NCAM1, NCAM2, NCK2, NCKAP1, NCKAP5, NCOA1, NCOA2, NCOR2, NDNF, NDST3, NDST4, NDUFS4, NDUFV2, NEBL, NEDD4L, NEDD9, NEGR1, NEK3, NELL2, NEUROD1, NEUROG1, NF2, NFAM1, NFATC2, NFIA, NFIB, NFKB1, NFYC, NGF, NHSL1, NKAIN2, NLGN1, NME7, NMNAT2, NMNAT3, NOL4, NOS1, NOS1AP, NPAS3, NPTXR, NR1D2, NRCAM, NRG1, NRIP1, NRP1, NRXN3, NSMCE2, NTM, NTMT2, NTN4, NTNG1, NTRK3, NUDCD1, NUDT9, NUP93, OCLN, ODAD1, OGFOD1, OLFM2, OLFM3, OLFML2B, OPCML, OPRM1, OR51E2, OSBPL10, OTOGL, OXCT1, P3H2, PACS1, PALLD, PARD3, PARPBP, PARVB, PATJ, PAWR, PAX5, PBK, PBX3, PCCA, PCDH7, PCDH9, PCDHA1, PCDHA10, PCDHA11, PCDHA12, PCDHA13, PCDHA2, PCDHA3, PCDHA4, PCDHA5, PCDHA6, PCDHA7, PCDHA8, PCDHA9, PCDHAC1, PCDHAC2, PCED1B, PCNX1, PCNX2, PDE1C, PDE4D, PDE8A, PDGFC, PDLIM5, PDZD2, PDZRN4, PEAK1, PFKFB3, PGAP1, PHACTR1, PHACTR3, PHF14, PHLDB2, PHTF2, PHYHIPL, PIGN, PIK3C2A, PIK3C2G, PIN4, PIP4K2A, PIP4P2, PIP5K1B, PITPNB, PITPNC1, PKHD1, PLA2G4A, PLB1, PLCB1, PLCB4, PLD1, PLD5, PLD6, PLEKHF1, PLEKHG1, PLN, PLXDC2, PLXNA4, PLXNC1, PMAIP1, POLA1, POU6F2, PPARG, PPFIBP1, PPM1H, PPP1R12B, PPP1R1C, PPP1R42, PPP1R9A, PPP2R5E, PPP3CA, PPP3CC, PRADC1, PRDM2, PREP, PREX1, PRICKLE2, PRIM2, PRKAG2, PRKAR2B, PRKCA, PRKCB, PRKCE, PRKG1, PRKN, PRR11, PRR5L, PRRX1, PRSS12, PRTG, PRUNE2, PSD3, PSKH2, PTER, PTGER3, PTK2, PTPRE, PTPRG, PTPRK, PTPRM, PTPRQ, PTPRS, PYCR2, QSER1, RAB2A, RAB31, RAB8B, RAB9A, RABGAP1, RAD51B, RAD52, RAI1, RALGAPA1, RALGAPA2, RAN, RAPGEF1, RAPGEF5, RAPH1, RARB, RASA2, RASA3, RASGRF2, RASSF8, RBBP7, RBM12B, RBM20, RBM5, RBMS3, RCL1, REDIC1, REEP1, REEP3, RELL1, RERE, RFC3, RFTN1, RGL1, RGS12, RGS21, RGS3, RGS5, RHOBTB3, RIPOR2, RIPOR3, RNF13, RNF139, RNF150, RNF169, ROBO1, ROBO2, ROCK1, ROR1, ROR2, RORA, RP1, RPH3A, RPS6KA2, RPTOR, RSU1, RTN1, RWDD1, RYBP, SAMD11, SAP30BP, SATB2, SAV1, SBF2, SBSPON, SCAPER, SCARF1, SCARF2, SCEL, SCFD2, SCHIP1, SCN2A, SCN5A, SCOC, SCTR, SCUBE1, SCUBE2, SDK1, SEC11C, SEC24D, SEC31A, SEC63, SECTM1, SEMA3A, SEMA3C, SEMA3D, SEMA5B, SEMA6D, SEPTIN9, SERGEF, SERINC5, SERPINE2, SESTD1, SGIP1, SGPP2, SH3BP4, SH3KBP1, SH3RF2, SH3RF3, SHC4, SHISA6, SHQ1, SHTN1, SIAH2, SIDT1, SIN3A, SKAP1, SLAMF1, SLC10A6, SLC10A7, SLC12A1, SLC13A1, SLC13A4, SLC16A10, SLC20A2, SLC25A21, SLC25A36, SLC25A48, SLC28A1, SLC2A13, SLC2A14, SLC35G2, SLC37A3, SLC38A2, SLC39A11, SLC39A8, SLC41A3, SLC4A10, SLC7A1, SLCO3A1, SLIT1, SLIT2, SLIT3, SMAP1, SMR3B, SMYD3, SNED1, SNTB1, SNTG1, SNW1, SNX13, SNX25, SNX29, SOCS4, SORCS1, SORCS2, SOX5, SOX6, SP3, SP7, SPAM1, SPATA13, SPATA17, SPATA6L, SPATA9, SPHKAP, SPIRE1, SPMIP2, SPRED1, SPRED2, SPRY4, SPTLC2, SRBD1, SRGAP1, SSBP2, SSH2, ST6GAL1, ST6GALNAC3, ST7, ST8SIA4, STARD13, STARD3NL, STAU2, STEAP2, STK32A, STK32B, STK4, STMN2, STOX1, STX7, STXBP4, SULF1, SUN3, SUPT20H, SV2C, SVEP1, SVIL, SYBU, SYNDIG1, SYNE1, SYNPR, SYT1, SYT12, SYT14, SYTL2, SYTL5, TAB2, TACC1, TACR1, TAFA2, TANGO6, TAOK1, TASP1, TBC1D15, TBC1D32, TBC1D4, TBC1D5, TBL1XR1, TCEANC2, TCF12, TCF4, TCF7L1, TCF7L2, TCP11L1, TDRD1, TEAD1, TENM1, TENM2, TES, TET2, TFAP2A, TFAP2B, TFPI, TG, TGFBI, TGFBR2, THADA, THAP12, THEMIS, THSD4, THSD7A, THSD7B, TJP1, TLE4, TLE6, TLN2, TM4SF20, TMC3, TMCC1, TMCO4, TMEM108, TMEM135, TMEM156, TMEM171, TMEM181, TMEM247, TMEM44, TMEM45A, TMEM67, TMEM72, TMPRSS5, TMTC1, TMTC2, TMTC4, TMX3, TNIK, TNK2, TNKS, TNN, TOP1, TOP6BL, TOX3, TP63, TPD52, TPH2, TPRA1, TPRG1, TRAF6, TRAK2, TRAM2, TRANK1, TRHDE, TRIM2, TRIM71, TRIO, TRIP11, TRIP4, TRPC4AP, TRPM1, TRPM2, TRPM4, TRPS1, TRRAP, TSHR, TSHZ1, TSHZ2, TSHZ3, TTC23L, TTC28, TTC29, TTC3, TTLL11, TULP4, TXK, TXNRD2, TYW1, UBASH3A, UBE2D1, UBE2QL1, UBE3C, UBP1, UBQLN1, UGCG, UIMC1, UNC5C, UNC5D, UNC79, UPF3A, UPP2, USH2A, USP15, USP25, USP32, USP6NL, USP9X, UST, UTP25, UTRN, VAV1, VAV2, VAV3, VEPH1, VEZT, VGF, VGLL3, VIT, VMP1, VPS13A, VPS13B, VPS45, VPS54, VSNL1, VWA8, WDR7, WWC2, WWOX, WWTR1, XKR4, XPR1, XXYLT1, YAP1, ZBTB10, ZBTB16, ZBTB20, ZC3H3, ZC3HAV1, ZCCHC7, ZDHHC20, ZFHX4, ZFYVE9, ZHX2, ZMIZ1, ZNF365, ZNF423, ZNF483, ZNF503, ZNF532, ZNF608, ZNF618, ZNF638, ZNF792, ZNF804A, ZNF831, ZNRF1, ZSWIM6
Column: can-24-3452_supplementary_table_s4_suppst4.xlsx-KDM6A-associated_genes-Genes_associated_to_KDM6A_peaks_in_A-673

Genes (954): A4GALT, AADACL4, AARS1, ABCA4, ABCA9, ABCD3, ABHD6, ABLIM2, ABTB3, ACBD6, ACO2, ACOXL, ACP4, ACTA2, ADA2, ADGRA2, ADGRA3, ADGRD1, ADGRG2, ADGRG7, ADGRV1, ADK, ADM, ADORA1, ADRA1A, ADRA1D, AFF1, AFG2A, AGAP1, AHCYL2, AJM1, AKAP6, ALDH5A1, ALG5, ALK, ANGPT1, ANK1, ANK2, ANK3, ANKMY1, ANKS1A, ANKS1B, ANO1, ANTXR1, ANXA11, ANXA2R, APCDD1, ARHGAP10, ARHGAP15, ARHGAP26, ARHGAP42, ARHGAP44, ARHGEF1, ARHGEF7, ARID5B, ARMH4, ASAP2, ASCC3, ASIC2, ATL1, ATN1, ATOH8, ATP1A4, ATP8A2, ATP8B1, ATP9A, ATRNL1, ATXN1, ATXN7L1, AUTS2, B3GALT4, BACH2, BCAS1, BCOR, BIN1, BLK, BLTP3B, BMP7, BMPER, BORCS5, BRIP1, BTBD1, BTRC, C13orf42, C17orf58, C1QTNF7, C2orf92, C8orf44-SGK3, C8orf82, CA12, CABLES1, CACNA1C, CACNA2D1, CACNA2D3, CACNG3, CADPS2, CALD1, CAMK1D, CAMK1G, CAP2, CAPG, CAPRIN1, CAPZB, CARHSP1, CARS1, CASP2, CASP7, CAV1, CBX3, CCDC171, CCDC198, CCDC80, CCDC88C, CCND1, CCNJL, CCNY, CD109, CD1D, CD68, CD79A, CDC42EP5, CDCA7L, CDCP1, CDH11, CDH12, CDH2, CDH23, CDH4, CDK13, CDK14, CDK17, CDK6, CDKAL1, CDKL5, CEACAM21, CELF5, CEP57, CER1, CES1, CGNL1, CHAT, CHCHD3, CHCHD6, CHD6, CHGA, CHN2, CHST10, CIRBP, CIT, CITED2, CLDN14, CLIP1, CLIP4, CLYBL, CNGB3, CNTN5, CNTN6, COA1, COL15A1, COL21A1, COL25A1, COL4A2, COL5A2, CORO2B, COXFA4, COXFA4L2, CPA2, CPEB2, CPED1, CPNE4, CPQ, CPSF6, CREB3L2, CRTC3, CRYBG1, CRYBG3, CSMD1, CSMD3, CSRNP3, CTNNA2, CTNNBIP1, CUBN, CUL1, CUX1, CXXC1, CYRIA, CYRIB, CYYR1, DAB1, DAB2IP, DACH1, DAPK2, DBP, DCC, DCDC2, DCLK1, DCTD, DDAH1, DDI2, DDR2, DDX10, DENND1A, DGKG, DGKI, DGLUCY, DHRS4, DIAPH2, DIAPH3, DISC1, DLC1, DLG2, DLGAP1, DLX6, DMD, DMPK, DNAH14, DNAH7, DNAI3, DNAJA3, DNAJC18, DNM3, DOCK1, DOK5, DPYD, DPYSL2, DSE, DST, DTNA, DTNBP1, DUSP28, DUSP6, DYM, DYNC1I1, DYNC1I2, E2F3, EFCAB14, EFCAB5, EFCAB6, EFR3B, EIF2A, EIF4A1, ELK4, ELN, ELP3, ENOX1, EPB41L2, EPB41L5, EPHA4, EPHA5, ERBB4, ERC2, ERLIN1, ERLIN2, ETV1, EVPL, EXOC5, EXOC6B, EXOSC6, EXOSC8, EXT1, EXT2, EYS, EZH2, F2R, F2RL2, FAIM, FAM133B, FAM171B, FAM174C, FAM222B, FAM53A, FARS2, FAT1, FBLN5, FBLN7, FBXL13, FBXO16, FBXO42, FCGRT, FCRL2, FER1L6, FEZF1, FGD6, FGF1, FGF14, FGF19, FILIP1, FKBP15, FLOT1, FLRT2, FMN1, FMNL2, FNBP1, FNDC3A, FNDC3B, FOCAD, FOXK1, FOXP1, FREM1, FRMD4A, FRMD6, FRYL, FTO, FYTTD1, GAB2, GABPB2, GABRA2, GABRA4, GABRB1, GADL1, GALNT2, GALNTL6, GARIN4, GAS1, GET4, GFRA1, GLG1, GLI3, GNA14, GNG12, GNG2, GNG4, GPC6, GRAMD4, GRIK2, GRIN2D, GRIP1, GRK5, GRM1, GRM7, GRP, GSG1L, GUCY1A2, GVQW3, H1-1, H1-10, H1-2, H1-3, H1-4, H2AC20, H2AC21, H2AC8, H2BC21, H2BC5, H2BC8, H3C1, H4C1, H6PD, HABP2, HCN1, HDAC9, HECW1, HECW2, HERC1, HES1, HMCN1, HMCN2, HMGA2, HNRNPA2B1, HOOK1, HOXD8, HS3ST4, HSPA4L, HTRA3, ID2, IER3, IFT81, IGSF21, IL17B, IL17RD, IL1RAP, IL33, INO80, INPP5A, INTS10, IPO11, IPPK, IQCM, IQGAP2, IRAG1, IRS2, ITGB2, ITGBL1, ITPR2, ITSN1, JAK1, JAKMIP2, JARID2, JAZF1, JCAD, JMJD6, KALRN, KANK4, KAT6B, KATNAL1, KATNB1, KAZALD1, KAZN, KBTBD11, KCNA2, KCNE3, KCNIP1, KCNMA1, KCNN1, KCTD3, KDM4C, KIAA0232, KIAA1217, KIAA1549, KIF6, KIT, KLF12, KLF3, KLHL12, KLHL21, KMO, KPNA5, LAMB3, LAMC1, LARS2, LCP1, LDB3, LDLRAD4, LEMD1, LEMD2, LENG9, LEPROTL1, LGR5, LHFPL6, LINGO1, LINGO2, LIPC, LIPH, LIPI, LNPEP, LONRF1, LOXHD1, LPAR1, LPP, LRBA, LRCH1, LRCH3, LRFN2, LRFN5, LRP1B, LRP2BP, LRP5, LRP6, LRRC1, LRRC10B, LRRC14, LRRC20, LRRC24, LRRC7, LRRC75A, LRRC8A, LRRC8C, LRRC8D, LSAMP, LYN, LYPD1, LYPD6, LYRM4, LYSMD3, LYVE1, MACF1, MACO1, MAFB, MAGI1, MAGI2, MALRD1, MAML2, MAP2, MAP2K5, MAP3K20, MAP3K5, MAP3K7CL, MAP4K4, MAP4K5, MAPK1, MAPK1IP1L, MARCHF1, MB21D2, ME1, MEAF6, MED27, MEGF10, MEGF11, MEIS1, MEOX2, MESP1, METTL24, MFHAS1, MFN2, MGAT4C, MGLL, MKNK2, MLH3, MLIP, MMP16, MORC1, MORC2, MSI2, MUC7, MYEOV, MYH15, MYLK4, MYO10, MYO16, MYO18B, MYO1B, MYO3B, MYO9B, MYOM2, MYPN, MYT1L, NAALADL2, NAB2, NALCN, NCAM1, NCAM2, NCKAP1, NCKAP5, NCOR2, NDNF, NDST4, NDUFS4, NDUFV2, NEBL, NECAB3, NEGR1, NEK11, NEK3, NELL2, NF2, NFIA, NFIB, NFILZ, NFYC, NHSL1, NKAIN2, NKAIN3, NLGN1, NMNAT3, NOL4, NOS1AP, NOX4, NPHP4, NPTXR, NRCAM, NRDC, NRG1, NRIP1, NRP1, NRXN3, NTM, NTMT2, NTN4, NTNG1, NWD1, NYAP2, OCLN, OLFM3, OLFML3, OPCML, P3H2, PACS2, PALS1, PARD3, PARG, PARPBP, PATJ, PAX5, PAX9, PBLD, PCCA, PCDH11X, PCDH7, PCDHA1, PCDHA10, PCDHA11, PCDHA12, PCDHA13, PCDHA2, PCDHA3, PCDHA4, PCDHA5, PCDHA6, PCDHA7, PCDHA8, PCDHA9, PCDHAC1, PCDHAC2, PCIF1, PCNX2, PCSK2, PCTP, PDE1A, PDE4D, PDE6A, PDE8B, PDE9A, PDGFC, PDLIM5, PDXK, PDZD2, PEAK1, PFKFB3, PGLYRP2, PHC3, PHLDB2, PHOSPHO1, PHTF2, PIEZO2, PIK3C2A, PIK3R1, PIP4K2A, PIP5K1B, PITPNC1, PKHD1, PLCB1, PLCB4, PLCXD3, PLD5, PLEKHA7, PLXDC2, POLDIP3, PPARGC1B, PPFIA2, PPFIBP2, PPM1F, PPP1R35, PPP3CA, PPP3CC, PREP, PREX1, PRKCB, PRKD1, PROS1, PRRX1, PSMB5, PSPC1, PTGER3, PTK2, PTMA, PTPN14, PTPN22, PTPRE, PTPRG, PTPRQ, PUF60, PWWP3A, PXK, QTMAN, RAB3B, RAB3IP, RABL6, RAD51B, RAI1, RANBP9, RAP1GAP, RAPGEF1, RAPGEF5, RARB, RBFOX2, RBM11, RBM12B, RBM33, RBMS3, RCC1, RCN2, RCOR1, REEP1, RERE, REX1BD, RGL1, RGL3, RGS10, RGS12, RGS3, RHOH, RHOJ, RIPK1, RNF175, RNF217, ROBO1, ROBO2, ROR1, ROR2, RORA, RP1, RPH3A, RPL13, RPS6KA2, RTKN2, RUBCN, RUBCNL, SAG, SALL2, SAMD11, SAMD12, SATB2, SBSPON, SCEL, SCFD2, SCNN1G, SCOC, SCRIB, SCTR, SCUBE1, SDHA, SEC24D, SEMA3A, SEMA3C, SEMA5B, SEMA6D, SEPTIN9, SERGEF, SERINC5, SERP1, SERPINB13, SERPINE1, SETD1B, SEZ6, SGIP1, SGK3, SGPP2, SGSH, SH2B3, SH3GL3, SH3PXD2A, SH3RF2, SHISA6, SHQ1, SHROOM4, SHTN1, SIAH3, SIDT1, SIRPB2, SIX5, SKAP1, SKI, SKP2, SLAIN1, SLAMF1, SLC10A7, SLC13A4, SLC16A1, SLC16A12, SLC18B1, SLC1A4, SLC24A3, SLC25A21, SLC25A48, SLC28A1, SLC2A14, SLC35F1, SLC35F3, SLC35F4, SLC39A12, SLC41A3, SLC7A1, SLCO5A1, SLIT1, SLIT2, SLX4IP, SLX9, SMAD7, SMARCC1, SMARCD2, SMR3B, SMYD4, SNTB1, SNX13, SNX29, SOCS4, SORD, SOX11, SOX5, SOX6, SPATA13, SPATA6L, SPHK2, SPHKAP, SPRED2, SPRY4, SPSB4, SRGAP1, SSBP2, SSBP4, SSH1, SSH2, SSX7, ST3GAL2, ST6GAL1, ST6GALNAC3, ST7, ST8SIA5, STARD13, STAU2, STK17A, STMN2, STX7, STX8, STXBP4, SULF1, SULT1B1, SUN1, SUN3, SUPT20H, SV2C, SVIL, SYBU, SYNDIG1, SYNE1, SYNPR, SYT1, SYT12, SYT14, SYTL2, TAFA2, TAFA5, TARP, TASP1, TBC1D15, TBC1D2, TBC1D5, TBL1XR1, TCEANC2, TCF12, TCF4, TCF7L1, TCF7L2, TCP11L1, TDRD1, TDRD3, TEAD1, TEC, TENM1, TENM2, TET2, TEX2, TEX22, TEX36, TFAP2A, TFAP2B, TGFBI, TGFBR2, TGIF1, THSD4, THSD7A, TLE4, TLN2, TM4SF20, TMBIM4, TMCO4, TMEM117, TMEM135, TMEM171, TMEM200A, TMEM233, TMEM37, TMEM72, TMOD3, TNFSF13B, TNKS, TNRC6B, TOP1, TOX2, TOX3, TP63, TPCN1, TPK1, TPRG1, TRANK1, TRAPPC9, TRDN, TRERF1, TRHR, TRIM2, TRIO, TRPM4, TRPS1, TSHZ2, TSHZ3, TSPAN9, TTL, TULP4, TYW1, TYW1B, UBASH3A, UBE2QL1, UBQLN1, UCHL1, UCK2, UGCG, UGGT1, UGT3A2, ULK4, UNC5C, UNC5D, UPP2, USH2A, USP13, USP6NL, UTP11, UTP25, UTS2, VAV2, VEPH1, VEZT, VGLL3, VIM, VIT, VMP1, VPS13B, VPS54, VPS9D1, VSNL1, WASL, WDR70, WDR74, WRNIP1, WWC2, WWOX, XKR4, XRCC1, XXYLT1, ZBTB10, ZBTB16, ZBTB20, ZCCHC7, ZDHHC20, ZDHHC3, ZFX, ZFYVE9, ZMYND11, ZNF276, ZNF277, ZNF365, ZNF423, ZNF48, ZNF503, ZNF615, ZNF638, ZNF664-RFLNA, ZNF703, ZNF704, ZNF783, ZNF799, ZNF804A, ZNF831, ZNRF3, ZZZ3
Column: can-24-3452_supplementary_table_s4_suppst4.xlsx-KDM6B-associated_genes-Genes_associated_to_KDM6B_peaks_in_A-673

Genes (790): AADAT, ABCA13, ABCA9, ABCC4, ABHD1, ABHD6, ABL2, ABLIM2, ABTB3, ACBD6, ACO2, ACSF3, ADAM12, ADAMTS16, ADAMTSL3, ADD3, ADGRD1, ADGRG2, ADGRV1, ADK, ADORA1, ADRA1A, ADTRP, AFDN, AFG2A, AFTPH, AGAP1, AGBL4, AHCYL2, AK7, AKAP6, ALDH5A1, ALDH9A1, ALK, AMOTL2, ANGPT1, ANK2, ANK3, ANKS1A, ANKS1B, ANO1, ANO3, ANTXR2, ANXA11, APBB2, APCDD1, ARHGAP10, ARHGAP15, ARHGAP42, ARHGAP44, ARHGEF28, ARHGEF6, ARHGEF7, ARID5B, ARK2N, ARL15, ARSJ, ASAP1, ASCC3, ASTN1, ATF6, ATG7, ATP1A4, ATP6V0A4, ATP8A2, ATP9B, ATRNL1, ATXN1, AUTS2, BACH2, BBX, BCAS1, BCO2, BIN1, BLTP3B, BMPER, BNC2, BORCS5, BPHL, BRIP1, BTBD1, C1QTNF7, C1orf87, C2orf76, C6, CA12, CABLES1, CACHD1, CACNA1C, CACNA2D1, CACNA2D3, CADPS2, CALCRL, CALD1, CAMK1D, CAMKMT, CAPZB, CASP7, CCBE1, CCDC171, CCDC80, CCDC88C, CCNJL, CCNY, CD109, CD1D, CD36, CDC123, CDCA7L, CDH10, CDH11, CDH13, CDH2, CDK12, CDK14, CDK15, CDK6, CDKAL1, CDKL5, CDON, CEP85L, CER1, CFDP1, CGNL1, CHAMP1, CHCHD3, CHD6, CHD9, CHN2, CIT, CLDN14, CLIP1, CLYBL, CMTM7, CNGB3, CNST, CNTN1, CNTN4, CNTN5, CNTN6, CNTNAP2, COBLL1, COG6, COL13A1, COL21A1, COL25A1, COL8A1, COLEC12, COPS6, COXFA4, CPA2, CPA6, CPED1, CPNE4, CPQ, CRACR2A, CRTC3, CRYBG3, CSMD1, CSMD3, CSRNP3, CSTF3, CTNNA1, CTNNBL1, CTSC, CUBN, CUL1, CUX1, CUX2, CWC27, DAB1, DAB2IP, DACH1, DCC, DCDC2, DCLK1, DCP1B, DCTD, DDAH1, DDX10, DDX3X, DENND1A, DGKI, DIAPH2, DIAPH3, DIXDC1, DLC1, DLG2, DLGAP1, DMD, DNAAF5, DNAH14, DNAJC18, DNM3, DNMT3A, DNMT3B, DOCK1, DOCK2, DPYD, DRAM1, DRD3, DROSHA, DSE, DST, DTNA, DTNB, DTNBP1, DYM, DYNC1I1, DYNC1I2, EBF2, EDNRB, EFCAB5, EFCAB6, EFNA5, EFR3B, EHBP1, ELK4, ELMO1, ELOVL5, ELP3, EML4, ENOX1, EPB41L2, EPHA3, EPHA4, EPM2A, ERBB4, ERC2, ERI1, ESRP1, ETV1, EVPL, EXD2, EXOC1, EXOC4, EXOC5, EXOC6B, EXT1, EYS, F13A1, F2RL2, F9, FAM133B, FAM13C, FAM168A, FAM222B, FAM3C, FAT3, FBLN7, FBXL13, FER1L6, FGF1, FGF12, FGF14, FMN1, FNDC3B, FOCAD, FOXK1, FOXP1, FREM1, FREM2, FRMD4A, FRRS1, FRYL, FSHR, FTO, GAB1, GAB2, GABRA2, GABRB1, GADL1, GALK2, GALNT10, GALNT14, GALNT2, GALNTL6, GAREM1, GARIN4, GFRA1, GLG1, GLIS3, GMDS, GNA14, GPC6, GPR155, GRID2, GRIK2, GRIK4, GRIP1, GRP, GSG1L, GUCY1A2, H6PD, HABP2, HABP4, HCN1, HDAC9, HECW2, HELB, HERC1, HES1, HHAT, HLCS, HMCN1, HMCN2, HMGA2, HNRNPK, HS3ST4, HSF2BP, HSPA4L, HTT, HUWE1, HYDIN, ICA1, IFI16, IL17B, IL17RD, IL1RAP, IL1RAPL1, IL33, INO80D, INPP5A, IQCK, IQGAP2, IRS1, ITGA8, ITGB2, ITGBL1, ITIH5, ITPR2, ITSN1, JAK1, JAKMIP2, JARID2, JAZF1, KALRN, KANK4, KAT6B, KATNAL1, KATNB1, KAZN, KCNAB1, KCNMA1, KCNQ5, KCNT2, KCTD10, KDM2B, KDM4B, KDM4C, KDM7A, KIAA1217, KIF5B, KIF6, KIT, KL, KLF12, KLHL12, KLHL32, KPNA5, LAMC1, LANCL1, LATS2, LDLRAD4, LEMD1, LEPROTL1, LGR5, LGR6, LIMCH1, LIMS1, LINGO2, LIPC, LMO7, LPAR1, LPP, LRBA, LRCH1, LRCH3, LRFN2, LRFN5, LRP1B, LRP2BP, LRP5, LRRC1, LRRC7, LRRC75A, LRRC8A, LRRC8C, LRRC8D, LRRFIP2, LSAMP, LY75, LY75-CD302, LYPD1, LYPD6, LYRM4, LYSMD3, MACF1, MAGI1, MAGI2, MALRD1, MAML2, MAMLD1, MAP2, MAP3K5, MAP3K7CL, MAP4K3, MAP4K4, MAPK1, MB21D2, MBNL2, MCTP1, MDFIC, ME1, MEGF10, MEGF11, MEIS1, MEOX2, MFHAS1, MGAT4C, MGMT, MGST1, MICU1, MKLN1, MLIP, MORC2, MRPL3, MSI2, MTHFD1L, MTMR3, MTNR1B, MUC7, MYL10, MYLK, MYLK4, MYO10, MYO16, MYO1B, MYO3B, MYRFL, MYT1L, NAALADL2, NACC2, NBEA, NBPF20, NBPF9, NCAM1, NCKAP1, NCKAP5, NCOA1, NCOR2, NDNF, NDST4, NDUFS4, NDUFV2, NEBL, NEDD4L, NEDD9, NEGR1, NELL2, NF2, NFAM1, NFATC2, NFIA, NFIB, NFYC, NHSL1, NKAIN2, NLGN1, NMNAT3, NOL4, NOS1, NOS1AP, NPAS3, NPTXR, NRCAM, NRG1, NRIP1, NRP1, NRXN3, NSMCE2, NTM, NTMT2, NTN4, NTNG1, NTRK3, OLFM2, OLFM3, OPCML, OPRM1, OR51E2, OTOGL, PACS1, PALLD, PARD3, PARPBP, PATJ, PAX5, PCCA, PCDH7, PCDH9, PCDHA1, PCDHA10, PCDHA11, PCDHA12, PCDHA13, PCDHA2, PCDHA3, PCDHA4, PCDHA5, PCDHA6, PCDHA7, PCDHA8, PCDHA9, PCDHAC1, PCDHAC2, PCED1B, PCNX2, PDE1C, PDE4D, PDGFC, PDLIM5, PDZD2, PDZRN4, PEAK1, PFKFB3, PHACTR1, PHACTR3, PHLDB2, PHTF2, PHYHIPL, PIK3C2A, PIN4, PIP4K2A, PIP5K1B, PITPNC1, PKHD1, PLA2G4A, PLCB1, PLCB4, PLD5, PLN, PLXDC2, POLA1, POU6F2, PPARG, PPM1H, PPP1R42, PPP3CA, PREP, PREX1, PRICKLE2, PRKAG2, PRKAR2B, PRKCB, PRKN, PRR5L, PRRX1, PRSS12, PSD3, PTER, PTGER3, PTPRE, PTPRG, PTPRK, PTPRQ, PYCR2, RAB31, RAB9A, RAD51B, RAI1, RAPGEF5, RARB, RASA3, RASGRF2, RBM12B, RBM20, RBMS3, RCL1, REEP1, REEP3, RERE, RFTN1, RGL1, RGS12, RGS3, RGS5, RIPOR3, RNF139, RNF150, ROBO1, ROBO2, ROR1, ROR2, RORA, RP1, RPH3A, RPS6KA2, RSU1, RYBP, SAMD11, SATB2, SAV1, SBF2, SBSPON, SCEL, SCFD2, SCOC, SCTR, SCUBE1, SDK1, SEC11C, SEC31A, SEC63, SEMA3A, SEMA3C, SEMA3D, SEMA6D, SERGEF, SERPINE2, SGIP1, SGPP2, SH3KBP1, SH3RF2, SH3RF3, SHC4, SHISA6, SHQ1, SHTN1, SIDT1, SKAP1, SLAMF1, SLC10A7, SLC13A4, SLC25A21, SLC25A48, SLC28A1, SLC2A14, SLC37A3, SLC39A8, SLC41A3, SLCO3A1, SLIT2, SMAP1, SMR3B, SMYD3, SNED1, SNTB1, SNTG1, SNX13, SNX29, SOCS4, SORCS2, SOX5, SOX6, SP7, SPAM1, SPATA13, SPATA6L, SPHKAP, SPMIP2, SPRED1, SPRED2, SPRY4, SRBD1, SRGAP1, SSBP2, SSH2, ST6GAL1, ST6GALNAC3, ST7, ST8SIA4, STARD13, STK32B, STMN2, STX7, STXBP4, SULF1, SUPT20H, SV2C, SVIL, SYNDIG1, SYNE1, SYNPR, SYT1, SYT14, SYTL2, TACC1, TANGO6, TASP1, TBC1D15, TBC1D32, TBC1D4, TBC1D5, TBL1XR1, TCEANC2, TCF12, TCF4, TCF7L2, TDRD1, TEAD1, TENM1, TENM2, TES, TET2, TFAP2A, TFAP2B, TG, TGFBI, TGFBR2, THADA, THSD4, THSD7A, TJP1, TLE4, TLE6, TLN2, TM4SF20, TMC3, TMCO4, TMEM108, TMEM135, TMEM171, TMEM45A, TMEM72, TMPRSS5, TMTC1, TMTC2, TMTC4, TMX3, TOP1, TOX3, TP63, TPH2, TPRG1, TRAM2, TRANK1, TRHDE, TRIM2, TRIM71, TRIO, TRPM1, TRPM4, TRPS1, TSHZ2, TSHZ3, TTC28, TTC29, TULP4, TXNRD2, TYW1, UBASH3A, UBE2QL1, UBE3C, UBQLN1, UGCG, UNC5C, UNC5D, UNC79, UPP2, USH2A, USP6NL, VAV1, VAV2, VGF, VIT, VPS13A, VPS13B, VPS54, VSNL1, WWC2, WWOX, XKR4, XXYLT1, ZBTB10, ZBTB16, ZBTB20, ZC3H3, ZC3HAV1, ZCCHC7, ZDHHC20, ZFYVE9, ZHX2, ZNF365, ZNF423, ZNF503, ZNF638, ZNF792, ZNF831, ZNRF1
Column: can-24-3452_supplementary_table_s4_suppst4.xlsx-EWSR1FLI-KDM6A_genes-Genes_associated_to_EWSR1_FLI1-KDM6A_peaks_in_A-673

Genes (716): A4GALT, AADACL4, ABCA4, ABCA9, ABHD6, ABLIM2, ABTB3, ACBD6, ACO2, ACTA2, ADGRD1, ADGRG2, ADGRV1, ADK, ADORA1, ADRA1A, ADRA1D, AFF1, AFG2A, AGAP1, AHCYL2, AKAP6, ALDH5A1, ALK, ANGPT1, ANK1, ANK2, ANK3, ANKS1A, ANKS1B, ANO1, ANTXR1, ANXA11, APCDD1, ARHGAP10, ARHGAP15, ARHGAP26, ARHGAP42, ARHGAP44, ARHGEF1, ARHGEF7, ARID5B, ARMH4, ASAP2, ASCC3, ASIC2, ATP1A4, ATP8A2, ATP8B1, ATP9A, ATRNL1, ATXN1, ATXN7L1, AUTS2, BACH2, BCAS1, BIN1, BLTP3B, BMPER, BORCS5, BRIP1, BTBD1, C13orf42, C1QTNF7, C2orf92, CA12, CABLES1, CACNA1C, CACNA2D1, CACNA2D3, CACNG3, CADPS2, CALD1, CAMK1D, CAPG, CAPZB, CARS1, CASP2, CASP7, CAV1, CCDC171, CCDC80, CCDC88C, CCNJL, CCNY, CD109, CD1D, CD79A, CDCA7L, CDH11, CDH12, CDH2, CDH23, CDK14, CDK6, CDKAL1, CDKL5, CEACAM21, CER1, CES1, CGNL1, CHCHD3, CHCHD6, CHD6, CHGA, CHN2, CIT, CLDN14, CLIP1, CLYBL, CNGB3, CNTN5, CNTN6, COA1, COL21A1, COL25A1, COXFA4, CPA2, CPED1, CPNE4, CPQ, CREB3L2, CRTC3, CRYBG1, CRYBG3, CSMD1, CSMD3, CSRNP3, CTNNA2, CTNNBIP1, CUBN, CUL1, CUX1, CYRIA, CYYR1, DAB1, DAB2IP, DACH1, DAPK2, DCC, DCDC2, DCLK1, DCTD, DDAH1, DDX10, DENND1A, DGKG, DGKI, DGLUCY, DIAPH2, DIAPH3, DISC1, DLC1, DLG2, DLGAP1, DMD, DNAH14, DNAH7, DNAI3, DNAJC18, DNM3, DOCK1, DPYD, DPYSL2, DSE, DST, DTNA, DTNBP1, DUSP6, DYM, DYNC1I1, DYNC1I2, E2F3, EFCAB5, EFCAB6, EFR3B, ELK4, ELN, ELP3, ENOX1, EPB41L2, EPHA4, ERBB4, ERC2, ERLIN2, ETV1, EVPL, EXOC5, EXOC6B, EXT1, EXT2, EYS, EZH2, F2R, F2RL2, FAM133B, FAM171B, FAM222B, FAT1, FBLN5, FBLN7, FBXL13, FCGRT, FER1L6, FEZF1, FGF1, FGF14, FKBP15, FLOT1, FMN1, FMNL2, FNBP1, FNDC3A, FNDC3B, FOCAD, FOXK1, FOXP1, FREM1, FRMD4A, FRMD6, FRYL, FTO, GAB2, GABRA2, GABRB1, GADL1, GALNT2, GALNTL6, GARIN4, GFRA1, GLG1, GLI3, GNA14, GPC6, GRAMD4, GRIK2, GRIP1, GRK5, GRM7, GRP, GSG1L, GUCY1A2, H6PD, HABP2, HCN1, HDAC9, HECW1, HECW2, HERC1, HES1, HMCN1, HMCN2, HMGA2, HOOK1, HS3ST4, HSPA4L, IER3, IFT81, IGSF21, IL17B, IL17RD, IL1RAP, IL33, INPP5A, INTS10, IQCM, IQGAP2, IRAG1, ITGB2, ITGBL1, ITPR2, ITSN1, JAK1, JAKMIP2, JARID2, JAZF1, JCAD, KALRN, KANK4, KAT6B, KATNAL1, KATNB1, KAZN, KCNA2, KCNE3, KCNIP1, KCNMA1, KCNN1, KDM4C, KIAA1217, KIF6, KIT, KLF12, KLF3, KLHL12, KMO, KPNA5, LAMB3, LAMC1, LCP1, LDLRAD4, LEMD1, LEMD2, LEPROTL1, LGR5, LHFPL6, LINGO1, LINGO2, LIPC, LIPH, LIPI, LOXHD1, LPAR1, LPP, LRBA, LRCH1, LRCH3, LRFN2, LRFN5, LRP1B, LRP2BP, LRP5, LRP6, LRRC1, LRRC20, LRRC7, LRRC75A, LRRC8A, LRRC8C, LRRC8D, LSAMP, LYPD1, LYPD6, LYRM4, LYSMD3, LYVE1, MACF1, MAGI1, MAGI2, MALRD1, MAML2, MAP2, MAP3K5, MAP3K7CL, MAP4K4, MAPK1, MAPK1IP1L, MARCHF1, MB21D2, ME1, MEGF10, MEGF11, MEIS1, MEOX2, METTL24, MFHAS1, MFN2, MGAT4C, MGLL, MLH3, MLIP, MORC1, MORC2, MSI2, MUC7, MYEOV, MYLK4, MYO10, MYO16, MYO18B, MYO1B, MYO3B, MYO9B, MYOM2, MYPN, MYT1L, NAALADL2, NCAM1, NCKAP1, NCKAP5, NCOR2, NDNF, NDST4, NDUFS4, NDUFV2, NEBL, NECAB3, NEGR1, NEK11, NELL2, NF2, NFIA, NFIB, NFILZ, NFYC, NHSL1, NKAIN2, NKAIN3, NLGN1, NMNAT3, NOL4, NOS1AP, NOX4, NPHP4, NPTXR, NRCAM, NRDC, NRG1, NRIP1, NRP1, NRXN3, NTM, NTMT2, NTN4, NTNG1, NWD1, NYAP2, OLFM3, OPCML, PALS1, PARD3, PARG, PARPBP, PATJ, PAX5, PAX9, PCCA, PCDH11X, PCDH7, PCDHA1, PCDHA10, PCDHA11, PCDHA12, PCDHA13, PCDHA2, PCDHA3, PCDHA4, PCDHA5, PCDHA6, PCDHA7, PCDHA8, PCDHA9, PCDHAC1, PCDHAC2, PCNX2, PCSK2, PCTP, PDE1A, PDE4D, PDE6A, PDE8B, PDGFC, PDLIM5, PDXK, PDZD2, PEAK1, PFKFB3, PGLYRP2, PHC3, PHLDB2, PHOSPHO1, PHTF2, PIEZO2, PIK3C2A, PIK3R1, PIP4K2A, PIP5K1B, PITPNC1, PKHD1, PLCB1, PLCB4, PLCXD3, PLD5, PLEKHA7, PLXDC2, POLDIP3, PPFIA2, PPM1F, PPP3CA, PREP, PREX1, PRKCB, PRKD1, PRRX1, PSMB5, PTGER3, PTPN14, PTPN22, PTPRE, PTPRG, PTPRQ, QTMAN, RAB3B, RAD51B, RAI1, RAP1GAP, RAPGEF5, RARB, RBFOX2, RBM11, RBM12B, RBM33, RBMS3, REEP1, RERE, RGL1, RGL3, RGS10, RGS12, RGS3, RHOH, RHOJ, RNF175, ROBO1, ROBO2, ROR1, ROR2, RORA, RP1, RPH3A, RPS6KA2, RTKN2, RUBCNL, SAG, SALL2, SAMD11, SAMD12, SATB2, SBSPON, SCEL, SCFD2, SCNN1G, SCOC, SCTR, SCUBE1, SEMA3A, SEMA3C, SEMA6D, SEPTIN9, SERGEF, SERPINB13, SEZ6, SGIP1, SGPP2, SGSH, SH2B3, SH3PXD2A, SH3RF2, SHISA6, SHQ1, SHROOM4, SHTN1, SIAH3, SIDT1, SIRPB2, SKAP1, SKI, SKP2, SLAIN1, SLAMF1, SLC10A7, SLC13A4, SLC16A12, SLC18B1, SLC24A3, SLC25A21, SLC25A48, SLC28A1, SLC2A14, SLC35F1, SLC35F3, SLC35F4, SLC39A12, SLC41A3, SLIT2, SLX4IP, SLX9, SMARCC1, SMARCD2, SMR3B, SNTB1, SNX13, SNX29, SOCS4, SORD, SOX5, SOX6, SPATA13, SPATA6L, SPHK2, SPHKAP, SPRED2, SPRY4, SPSB4, SRGAP1, SSBP2, SSBP4, SSH1, SSH2, SSX7, ST6GAL1, ST6GALNAC3, ST7, ST8SIA5, STARD13, STK17A, STMN2, STX7, STXBP4, SULF1, SULT1B1, SUN1, SUPT20H, SV2C, SVIL, SYNDIG1, SYNE1, SYNPR, SYT1, SYT14, SYTL2, TAFA2, TAFA5, TASP1, TBC1D15, TBC1D2, TBC1D5, TBL1XR1, TCEANC2, TCF12, TCF4, TCF7L2, TDRD1, TEAD1, TEC, TENM1, TENM2, TET2, TEX36, TFAP2A, TFAP2B, TGFBI, TGFBR2, THSD4, THSD7A, TLE4, TLN2, TM4SF20, TMCO4, TMEM117, TMEM135, TMEM171, TMEM200A, TMEM233, TMEM37, TMEM72, TMOD3, TOP1, TOX2, TOX3, TP63, TPCN1, TPRG1, TRANK1, TRAPPC9, TRDN, TRIM2, TRIO, TRPM4, TRPS1, TSHZ2, TSHZ3, TTL, TULP4, TYW1, UBASH3A, UBE2QL1, UBQLN1, UGCG, UGT3A2, UNC5C, UNC5D, UPP2, USH2A, USP13, USP6NL, UTP25, UTS2, VAV2, VIT, VPS13B, VPS54, VSNL1, WASL, WDR70, WWC2, WWOX, XKR4, XRCC1, XXYLT1, ZBTB10, ZBTB16, ZBTB20, ZCCHC7, ZDHHC20, ZDHHC3, ZFYVE9, ZNF365, ZNF423, ZNF48, ZNF503, ZNF638, ZNF664-RFLNA, ZNF704, ZNF831, ZZZ3
Column: can-24-3452_supplementary_table_s4_suppst4.xlsx-EWSR1-FLI1-KDM6B_genes-Genes_associated_to_EWSR1_FLI1-KDM6B_peaks_in_A-673

Paper: PMC12616242 (part 2 of 4)
